Paper: PMC9422126
Source: Rummagene, which extracts columns of genes from supplementary tables. Genes are given as human symbols even where the study used another organism, and not in the table's order.

Column: 12986_2022_695_MOESM1_ESM.docx-1-Gene
Caption: C57BL/6 N male mice aged 8–**1**  Additional file 1. Diet ingredient composition and primer sequences for qPCR
Genes (13): BDH1, CD36, FOXO3, HK2, HMGCS2, IL18, IL6, OXCT1, PDK1, PECAM1, SLC2A1, SLC2A4, VEGFA
